Paper: PMC12021535 (part 2 of 2)
Source: Rummagene, which extracts columns of genes from supplementary tables. Genes are given as human symbols even where the study used another organism, and not in the table's order.

Column: CPH4-15-e70011-s001.xlsx-S5-exon
Genes (396): HEBP2, CEBPE, PIK3CD, CIC, TPM3, GALNT2, HSPG2, SCRIB, NTSR1, VENTX, RINL, ADTRP, DOK7, RIN2, SETD1A, LINGO3, ASAP3, CDK2AP2, FZD5, PCDHA6, WBP2, MMP27, CCDC57, RBM19, MAFG, FNDC1, IFT140, EEF2, MAP3K14, TPD52L2, NLGN2, AMZ1, MARCKS, COLGALT1, ABCC1, LRRN4CL, EFNB2, UNC93B1, TIMP1, NFATC1, RAPGEF3, GPR108, P2RY12, PRSS38, PRAM1, RASA3, CHFR, LYSMD4, BAZ1B, QSOX1, NMRAL1, AP5B1, ITPK1, HELZ2, PKN3, C3, SEMA4D, CNPY1, ANKS3, LRRC27, RNF112, MXD3, CWH43, PLEKHG2, SPG7, LOXL3, PCDH17, MRTFA, USP20, BIN2, UPK3A, L3MBTL1, BMPER, MRGPRE, LZTR1, APC2, RNF213, MIB2, MMP21, PARD3, NECTIN4, HOXB3, LRIT1, ITPR3, DOK2, BRD9, EML6, CACNA2D4, GNA12, NKD1, CCDC88B, NISCH, NOD2, ZSWIM9, AZU1, CUEDC1, CERK, MRPL28, ZNF511, DUSP4, KRABD3, NOVA2, NANOS2, IQSEC1, CAPN15, ZNF428, MED25, SLX4, CTSD, SLC45A4, ADGRA2, ARMC9, EPHA2, TRPC3, HCN2, ELANE, NAGPA, HAL, SETD1B, SIRPA, THEMIS2, ZGPAT, SCARF2, HRAS, ZC3H7B, GRM2, NDRG1, MTARC1, ZNRF1, APLP1, TKFC, TSN, NHERF2, SLC25A52, SOCS3, EIF3A, PITPNM3, SYNJ2, SOWAHD, ABCA7, TAF7L, FANCA, ZFAND2B, PHC2, PIEZO2, NTNG2, TGFB1, ARMCX2, TG, GIMAP4, CIRBP, OR2C3, PCDHB12, DOK1, VASH2, SLC6A18, GJB3, MYL5, PRSS36, OXER1, H6PD, ONECUT1, LAX1, ISYNA1, ZBTB4, ANO8, TNFRSF14, BRD3, IRF2BPL, DOCK10, CPT1A, CCDC102A, COL17A1, CORO1B, MTA1, NDUFA8, SEMA6B, BIK, CLIP2, CASKIN1, TMEM201, GJA8, PRTN3, MRM3, SEMA4C, ADAMTS7, GPRC5C, MYO1C, ASB2, VPS18, EPHB3, B4GALT2, EHMT1, CADM4, SART1, F2, PPP1CA, ACVR1B, QSOX2, KLF4, LYRM4, RPTOR, EHD1, RBM46, RRAD, PRKD2, SLC23A2, LAMA5, CDH22, TRPV6, SLC43A2, MEX3B, C20orf96, SPNS2, EPHB4, SLC22A12, PTH2R, TRPM5, IFITM10, ITM2C, OTUD7A, DGKQ, BAHCC1, WDR20, ANXA6, PDGFA, PRDM15, KANK2, CHD7, NPAS4, EHD2, RPS6KA4, ZNF48, OAZ1, SEPTIN9, MLC1, ANK1, LRRC14B, ADM5, HOXA5, NR1H3, ZBTB47, MAFB, PLEKHG4B, ARAP1, NUTM2G, KLHL33, POU2F2, CSNK1D, FUT7, JAK3, MTHFR, KBTBD11, TK1, ALDH1B1, HAS3, RPS9, GRM4, CDH20, TTYH3, CCDC40, AK2, CIMAP1D, AMPD3, ZNF831, P4HB, RAB34, ZBTB37, HSPA12B, CBX4, PLPPR3, PTPRS, MAST3, RUFY1, STPG1, NR2C2, NOTCH1, DNAH2, NAV1, KIAA1549L, SLC34A3, GFI1B, FKRP, FCGBP, NADSYN1, CHAD, NLRP3, ABCA2, NPAS3, DOCK8, LEP, CLSTN1, INF2, FAM234A, ANKRD33B, DAP, TFCP2L1, SLC38A12, SLC16A3, CACNA1H, ZPR1, TOP1MT, PCDHGB1, ADRA1A, CAPN10, CLDN11, CCDC42, SYCP1, NDRG2, NACC2, XYLT1, MSRB1, CAMSAP3, LOC400499, FITM1, EGR1, LSM4, RAB11FIP3, ARHGAP23, LRCOL1, SH3PXD2A, PAOX, ZNF786, EMILIN1, SLITRK5, BCAM, PANX2, PNPLA7, RDH5, PLTP, CCDC17, TBX3, GRK2, GJB2, DEGS2, NOB1, SH3TC1, MGRN1, ZSCAN5B, SYNGR2, TBPL2, TESMIN, TMEM8B, CCDC182, NUDT14, TOX2, GATA6, DAPK2, EVPL, CBY3, PTX4, SCARF1, ELAVL3, PLEC, ATG4D, SLC16A8, TBC1D1, ADRA2A, CTBP1, RGS12, MYO15A, USP36, C2CD2, EHBP1L1, PVRIG, ERICH1, TET3, CPLX1, TNRC18, C1QTNF8, MPG, TPO, CLDN4, TOGARAM2, PCDHB14, ZNF425, PML, TRAPPC2L, PEX14, PIK3R2, CA5A, SH2D3C, CPXM1, ADCY9, C2CD2L, NFIC, MEGF6, ACSF3, OSBPL7, RAD52, TNIP1, INHBB, ZC3H10, OGFR, VWA1, EBF1

Column: CPH4-15-e70011-s001.xlsx-S5-intron
Genes (742): ACSF2, TOGARAM2, CCNI2, SYK, NCLN, RFT1, MED25, CMIP, NPAS2, CASZ1, PHC2, COL18A1, APC2, UPK3A, IRF8, OAF, RIN2, MTHFD1L, SLC22A11, ARID1B, ITGAL, PRKAG2, DGLUCY, SLC9A2, JDP2, ITPK1, PIEZO1, DENND11, NADSYN1, SPPL2B, RASA3, CELF4, ARID5B, PTX4, CTBP1, PTP4A3, CPAMD8, PLEKHG4B, TMEM123, RAD51B, PLEKHA5, CHSY3, IL32, CIRBP, UBAP1, ANKS1A, KIAA1755, DOCK1, ZBTB7A, ST3GAL4, MICALL2, STX2, PRKAR1B, MAPK15, EBF1, ZDHHC16, RFX2, QSOX2, MGRN1, PPP2R5B, ZHX2, PTPRS, TBC1D22A, ZDHHC14, RTN4, ZFYVE28, SH3RF3, JMY, RNF138, RRP7A, FRY, SMARCA4, NFATC2, TMC6, MVB12B, ORAI2, APLP1, STK31, BRD1, WNT7B, PANX2, FOXK2, EPHB4, SLAMF8, CDH4, TRAPPC2L, SLC37A1, ABCG1, YTHDF2, TRPV6, KRABD3, SIN3B, AMPD3, CDC42BPB, PLAC8, INPP5A, CAB39, CDH23, DHX8, PITPNA, MAD1L1, ZMIZ1, GPR137B, PDXK, TTC6, HRH1, CCDC88B, C3, ABCA7, TFDP1, MTA1, GRM2, ATP2A3, BRI3, TNFRSF14, DTNB, NDUFA8, RXRA, VAV2, GRK2, SLC38A12, COL5A1, CACNA2D4, MARCKS, SGSM3, TSPAN14, LARP4B, CA6, NFIB, SLC25A25, KAZN, STXBP2, AJAP1, KANK4, OSBPL5, ARHGEF7, ZNRF1, PLCB1, IGHMBP2, MXD3, GRIN1, KDM4B, PIP5K1C, DRAXIN, XG, RNF157, NRF1, NTNG2, PLEC, APLP2, B3GNT2, PDGFB, PGS1, NEBL, KIAA1671, MCU, GLB1L2, SLC25A15, MLLT1, JAK3, C19orf67, RREB1, MAP3K4, PRSS36, ABL1, FOXK1, SS18L1, DAZAP1, CARS2, RAP1GAP2, ATP9B, ABLIM2, DOCK8, ADGRA1, SAE1, TOX2, PIEZO2, CUX2, IQSEC1, CYTH4, COL23A1, RNF213, RPTOR, DGKQ, SLC25A33, DAPK2, GMPR, OSBPL7, BAIAP2, WDR20, KCNC4, ZZZ3, PRKCZ, LSP1, FHIT, FLYWCH1, AGPAT3, PTPRN2, ZNF444, SLC43A2, EXOC2, SFT2D1, AP3D1, C20orf96, ST3GAL2, FAAP20, TAF7L, AP3B1, LITAF, ADCY3, DHX34, CHLSN, CACNA1C, MAPKAPK2, ANAPC2, RB1, EEIG1, IPO7, PLXNB1, DENND1A, ST6GAL1, C2CD2, SKI, POU2F2, BMP4, RGS12, HSPG2, GZMM, STPG1, ADGRG7, CAPN10, SLC51A, MAFG, SARDH, LRP5, ARMC9, PAOX, EHBP1L1, GNG7, FBXL20, ACOT7, PKN3, WDR1, TNFRSF1B, NISCH, ULK4, EYA3, NHEJ1, MED12L, CEP63, LARGE1, KLF8, CNNM4, WDR25, MYO1C, FSTL4, CFAP99, NBPF19, PALM2AKAP2, CLPTM1L, DPYD, COL17A1, ELANE, MOB3A, CLIC4, HEBP2, SLC1A3, CBY3, NDUFA10, MMP17, LYRM1, RBMX, SGMS1, FBXW10, SIPA1L3, SCRIB, CIMAP1D, GALNS, TK1, NLRP3, KCNQ2, RNF166, ITGAX, CATSPERD, TNFRSF10C, ANKS3, P4HB, GPR132, MOB2, FANCA, HSPBP1, SLC34A3, NRN1, RTKN, SYNJ2, NUAK1, HPCAL1, APBA2, AKAP13, C1QTNF9, HIGD2B, MSH2, GPR157, PSTPIP1, CCDC88C, EHD1, P2RX4, CHST6, MRPL48, RAB11FIP3, ATL3, CIMIP7, QSOX1, WWC3, SMG6, CD58, CORO1B, PTPRR, RBM20, PRSS27, DIP2C, CCND3, KLHL7, CDC14B, NUP153, NFATC1, KASH5, NDRG2, CCDC149, PCLAF, RPS6KA2, TAF4, PSMB7, HDAC4, GPR108, BTD, MCRIP1, ANK1, TMC8, KCNQ1, KIAA0930, HTT, AHNAK, PDGFA, RPLP0, SPAG1, CECR2, DOK1, COL20A1, TNRC6B, HAS3, XPO6, BCR, COL9A3, RAD52, EYA1, FAM234A, DLGAP2, SLC25A37, MCM5, TESC, PIK3CD, MMP27, UBE2K, TRAPPC9, SDK2, FBXO42, NFAM1, CELSR1, SORD, CCDC42, STYX, KCTD20, CHD7, AKAP10, TCF7, CBFA2T3, POR, COTL1, PRDM8, NFIC, GRIN2D, ELL, TRAPPC12, CSNK1G2, PCGF3, PRIMPOL, MRPL28, D2HGDH, GNA12, KLRD1, LTA4H, RAPGEF1, CADM4, GATAD2B, BCL2, FAM20C, COMMD1, CTDP1, LPCAT1, DNAJB6, BCAM, EPHB3, ADSS1, LRMDA, CLCN7, CMTM6, SORCS2, TSPEAR, CUX1, AFF3, BAIAP2L2, PTBP1, TMEM175, PRTN3, KCTD16, TCF3, SHANK3, NFIX, TMEM201, SLC35F3, RBM46, ALOX5, KDM2B, ADCY7, CPXM1, SMARCC1, ARAP1, LZTR1, BCAS3, USP20, SPG7, RASSF3, ANKRD11, AP2A2, CPLX1, TGFB1, PFKFB3, PTPRE, MAP3K14, ADCY9, RTN4RL1, KIAA0513, RAPGEF3, CASP7, FAM222B, FRMD4A, ERICH1, FBRSL1, PAQR8, AK5, PLPPR3, PLOD1, IL1RN, ZNF516, TBC1D24, RAB34, ADGRA2, ISYNA1, EPCAM, ACTN4, ITGB2, SEPTIN9, GSE1, PDE9A, RAP1GAP, SLC6A3, CIDEA, TSLIG1, PALM, DOT1L, ZNF710, SLC45A4, ASAP3, NDUFB3, NUP210, PPP1CA, KCNAB2, SPNS3, ZNF589, MEGF6, AFF4, PRKCD, GLI2, KCNIP2, SRC, WWOX, ADAP1, SBF1, OVOL1, USP36, ADAMTS2, GOLGA6L22, CARD11, TNIP1, ASF1B, SLC38A10, LMTK1, NADK, TTYH3, MICALL1, ARID3A, KCNH2, FBLN2, RHCE, NINJ1, ABCA2, MLLT3, CNN2, CCDC40, GRB10, NUDT14, GRM4, EPHA2, ADARB2, LDLR, CARS1, CASKIN1, ZFPM1, PAX7, ELFN2, CIT, NACC2, SEC14L1, EDEM1, GRK1, PLIN3, SART1, SELENON, INF2, KLF4, LYSMD4, SH3GL1, MRPS25, INTS9, KLHDC4, BAZ1B, NPHP4, KANK2, GRIP1, UMODL1, RGS20, MYO9B, METRNL, NKD1, SHC2, GALM, SYNGR2, YDJC, FAM53B, SMAD7, C5AR2, ANKRD65, LRCOL1, JAG2, ARHGAP45, NOL4L, EPS8L2, PITPNC1, HIVEP3, CLMB, DNAJC17, CNPY1, STX5, ATP11A, NECTIN1, PRRC2B, PLCD3, SDCCAG8, SBNO2, GRAMD4, NUSAP1, ITM2C, DUSP4, CD81, NPPC, MAST3, CYRIB, CTSD, HPD, GAS7, TSNARE1, ARHGEF10, PISD, HEG1, ACSF3, RSBN1L, TPM3, ABR, NCOR2, CPLANE1, MRPS6, ZNF536, MAEA, TNFRSF8, MYL5, COLGALT1, ZNF365, QTGAL, ECE1, SRCAP, LEP, SLC35H1, SEC16A, RNF126, DPP9, PARD3, NTSR1, AHRR, PACS2, KIAA1549L, PRDM15, CRISPLD2, PRKD2, ZBTB16, ARHGEF1, LDLRAD4, P2RY6, LMTK2, EMC8, MYH9, ZBTB46, CAMK1D, PPP1R16B, EFHD1, DHDH, GMIP, CHFR, SLX4, SH3PXD2A, RBM19, LOC400499, GCSAML, L3MBTL1, CA5A, MRC2, PARP11, GAS6, TCF7L2, ANXA6, SPNS2, CLMP, MORN3, MAP2K2, NDRG1, DHRS7B, ZSCAN5A, RPS9, PTMS, BAHCC1, SSBP4, UNC13C, ZAN, CHCHD3, EPN3, PDE2A, EHMT1, EXD3, ANKRD12, ANKRD33B, TBC1D9B, SLC39A14, PRKN, ADAM8, MIB2, IFT54, SHANK2, PARVB, HDHD5, EPC2, GLT1D1, DYNC2I1, CSNK1D, LPP, TANGO2, EHD2, TRPC3, SMAP2, ZNF354A, CTIF, CCDC57, DNAH2, NHERF2, RNF125, IRF2, PRPSAP2, KCNE3, SLC2A5, MSI2, MED26, TOP1MT, FOXN3, NLGN2, PREX1, ARMCX2, CELF2, ZC3H7B, ABCC1, TMEM44, AMZ1, LRP8, SPIN1, TNN, IFITM10, KIF21B, NUMB, TPO, ENTPD2, MBTPS1, NAV1, RAC1, AXIN1, ARHGEF3, PNPLA7, TFCP2L1, TJP3, VPS53, BIN2, EEPD1, ENOPH1, PCMT1, PDE6A, KIF26B, RRP36, VASH2, FHIP2A, CACNA1H, RUNX1, ZNF787, CCDC17, SCARF1, FBXL13, USP2, BRD9, LRRC27, PTPRC, MTARC1, MZB1, CWH43, SLC7A5, AGPAT2, F8

Column: CPH4-15-e70011-s001.xlsx-S6-genes
Genes (812): ABL1, SRCAP, CACNA1H, IPO7, HIVEP3, PKN3, PRKD2, ONECUT1, TNFRSF14, CD81, LYRM4, ANKRD11, PCDH17, COL23A1, ARMC9, PITPNA, KCNQ2, BCR, PDE9A, CCDC149, DOCK8, TCF7L2, FUT7, PTH2R, SEPTIN9, COL5A1, GATAD2B, CHST13, CECR2, TMEM150B, CEP63, ARHGEF3, CDH23, IFT54, DPYD, P2RY12, SH2D3C, LPP, CMIP, OAF, PRAM1, CUEDC1, SHANK2, OR2C3, CCDC88C, ZNF48, SH3GL1, ARRDC2, LMTK2, NINJ1, KANK4, PLIN3, HIGD2B, KLHL7, LARGE1, RNF112, FHIP2A, KCNC4, FAM222B, ZNF787, BRD9, PTPRS, TSPEAR, SOWAHD, CLMB, APBA2, SH3RF3, RPS6KA4, SMAP2, TMC8, CPT1A, RREB1, DOT1L, CATSPERD, TRAPPC9, CCDC40, STX5, SLC16A3, ZNF786, DAPK2, LRRC14B, OSBPL5, EHD2, MSI2, CPXM1, ELANE, USP36, CBFA2T3, DOK1, ZBTB16, ABCC1, DHX34, FAM53B, TBCD, ACSF2, OAZ1, AP2A2, ADCY9, AP3B1, DNAH2, SEMA6B, NHEJ1, BRD3, DHDH, GAS7, QTGAL, NADSYN1, KIAA1755, KLHL33, PIK3R2, PVRIG, AHRR, AKAP13, NPAS4, NR1H3, RNF138, ZSCAN5B, SLC34A3, TK1, FCGBP, BCAS3, NDUFA10, PAOX, RNF213, TNIP1, ZBTB4, ARHGEF1, BTD, B3GNT2, LPAR1, TPM3, GALM, MED25, ASAP3, SIRPA, CA6, DAZAP1, PDCD1, CBX4, ZBTB47, CLEC9A, C3orf22, SPNS2, SFT2D1, NAV1, CTBP1, SARDH, KANK2, AK2, SAE1, IFITM10, CHURC1-FNTB, OSBPL7, EGR1, MRC2, METRNL, FAABTP, NDUFB3, CLIP2, PTPRC, ATP2A3, SETD1A, CYTH4, NR2C2, OTUD7A, KLF8, ADSS1, TMEM201, PRDM15, SLC1A3, PARVB, ORAI2, CRISPLD2, SMARCC1, COL18A1, PRRC2B, SETD1B, RAP1GAP2, CYRIB, WDR1, CCDC182, SMIM17, MYO15A, ZNF19, GATA6, P2RY6, PAQR8, HTT, CTDP1, MAP3K4, BCL2, SORD, RAPGEF1, TTC6, RFT1, EEIG1, BRI3, NLGN2, IGHMBP2, COLGALT1, PGLYRP4, KCNAB2, HPD, ARID3A, SIN3B, PLCD3, KDM4B, FBRSL1, VASH2, PLCB1, MRPL48, TERT, GPRC5C, BAIAP2, SRC, NOP14, ARHGAP45, ABCG1, PIP5K1C, MRPS25, ADAMTS7, DAP, PREX1, CELSR1, GCSAML, PCDHA2, CWH43, NUTM2G, GAS6, FLYWCH1, STXBP2, PDE2A, MAD1L1, TIMP1, LOC400499, CACNA1C, CA5A, ECE1, MRGPRE, PIEZO1, STYX, AXIN1, AQP11, CDH22, PLEC, TG, RGS12, SEMA4D, ZNF879, CSNK1D, TFDP1, CLIC4, PARP11, JDP2, LDLRAD4, MCM5, SYK, GMPR, PML, ITGAL, SLAMF8, HOXB3, LPCAT1, PTX4, PCDHB14, SYCP1, NPAS2, BIK, KCTD20, LIME1, VAV2, AMZ1, TOGARAM2, CIDEA, NHERF2, DTNB, COTL1, IRF2BPL, HELZ2, SEC16A, STX2, SLC39A14, POR, PRSS36, NOVA2, NKD1, TRPC3, CCDC88B, PRIMPOL, MSRB1, HPCAL1, UBAP1, RXRA, RTN4, CAB39, NOL4L, TNFRSF10C, GLB1L2, APLP2, TMC6, CARS1, KIAA0930, LMTK1, NTSR1, PCDHA1, SLC38A10, FAM234A, TMEM44, TET3, RDH5, ENOPH1, EXOSC1, WDR20, KBTBD11, C3, SYNGR2, NCLN, GRK1, EVPL, MMP21, PLAC8, LRRC27, MTARC1, B4GALT2, SGMS1, CUX2, ZNF516, HEG1, RAD52, GZMM, ITPRIP, SLC22A11, MTHFD1L, NUP153, ABCA7, SCRIB, MGRN1, ZNF536, SHC2, TSN, CTIF, ZPR1, MARCKS, APLP1, ANKS1A, CPAMD8, INF2, ELFN2, FOXN3, ZC3H10, CCNI2, C2CD2L, PRKAR1B, CEBPE, EEF1AKMT2, RUFY1, NOD2, MYO1C, FRY, AZU1, MEGF6, SYN1, RAD51B, CHAD, FBXL13, CARS2, SLC2A5, ZNF710, KIAA1549L, PALM2AKAP2, ENTPD2, KDM2B, SH3TC1, GALNT2, TBX3, TESMIN, EML6, DYNC2I1, GPR137B, PCDHA6, RPS9, P4HB, CDH20, ZMIZ1, ARHGEF10, MAEA, EMILIN1, ARNT2, VWA1, HCN2, SPATA12, ZZZ3, PCLAF, ADAMTS2, RNF126, EPHB4, KLRD1, NECTIN4, QSOX1, SLC25A37, GIMAP4, BBS4, ASF1B, KASH5, IL1RN, SMG6, C10orf105, MIB2, COL20A1, MYO9B, GOLGA6L22, SDCCAG8, CDH4, SLC51A, ITPK1, RRP7A, ADRA2A, CLSTN1, SMAD7, BSG, CORO1B, EEPD1, BRD1, SLX4, TSNARE1, TNFRSF8, HRAS, ZFPM1, DOCK10, TBC1D24, KCNE3, GNA12, RBMX, CLPTM1L, PLPPR3, DIP2C, ITM2C, ABR, PDE6A, PRKCZ, XYLT1, CDK2AP2, CHD7, RFX2, COMMD1, MCU, PALM, AJAP1, CHFR, CCDC57, TNRC6B, NACC2, D2HGDH, QSOX2, USP2, DNAJC17, TJP3, DLGAP2, RPTOR, RBM46, ZNF831, CIMAP1D, PPP2R5B, AGPAT3, SMARCA4, PSMB7, CASP7, ADGRA1, ZC3H7B, MLLT1, SLC45A4, CAMSAP3, IQSEC1, SLC43A2, DEGS2, JAG2, ANO8, SLC6A3, SLC38A12, SLC7A5, ZNF354A, ANKRD33B, NUSAP1, AMPD3, NCOR2, LINGO3, FBLN2, KRABD3, SORCS2, PIK3CD, TOP1MT, DPP9, TKFC, KAZN, RBM20, ZBTB7A, NANOS2, PARD3, RIN2, MICALL2, CIT, ALOX5, CACNA2D4, RPS6KA2, C20orf96, SLC23A2, TBC1D9B, IL32, WDR25, SPRN, PCDHA5, MOB2, STK31, NTNG2, ADCY3, PLOD1, PCGF3, ZDHHC16, BCAM, CAMK1D, BAHCC1, SBNO2, EPCAM, MAPKAPK2, DENND11, P3R3URF-PIK3R3, GNG7, C2CD2, GRK2, KIF26B, HRH1, GJB2, FNTB, MED12L, SPIDR, ADTRP, ARMCX2, TSPAN14, LAMA5, PGAM1, PLEKHG2, TRPV3, ATP11A, RAPGEF3, SEMA4C, ADARB2, EHMT1, COL17A1, MAP3K14, P2RY2, MED26, BIN2, DOK2, TUBGCP2, TSPAN1, LRP5, CTSD, TRAPPC2L, PANX2, ZBTB46, PDXK, PFKFB3, ADGRA2, CUX1, XPO6, PSTPIP1, PLTP, DRAXIN, PISD, ABCA2, ATG4D, ANKS3, CIMIP7, PRR5-ARHGAP8, PIK3R5, CARD11, TMEM123, OXER1, RBM19, TRIM59, SGSM3, NADK, TNRC18, PDGFA, UBE2K, CCDC17, C5AR2, ARHGAP8, KCNQ1, EBF1, ADAP1, RNF157, RASA3, AFF3, TNFRSF1B, ACTN4, ZSWIM9, PTPRE, SIVA1, KIAA1671, MICALL1, PPP1R16B, CIRBP, PRKAG2, EMC8, CELF4, NFATC2, DHRS7B, DENND1A, OGFR, MCRIP1, INTS9, ACSF3, MZB1, EPHB3, SEC14L1, LONP1, SCARF1, LAMTOR4, GRIN1, SDK2, ELL, ZNF365, TBC1D22A, SPNS3, TPD52L2, TBC1D1, ZNF425, CNN2, GJB3, HAL, PPP1CA, EYA3, EHBP1L1, TRPV6, RPLP0, ADAM8, ULK4, ZNF511, PLEKHA5, RUNX1, SPG7, MPG, CERK, NDRG1, C1QTNF8, NECTIN1, ZFR2, NISCH, HDHD5, PEX14, PITPNC1, FBXO42, ACP5, SLC25A33, AKAP10, ARAP1, MRPS6, AP5B1, ST3GAL4, PNPLA7, MSH2, PLEKHG4B, LAX1, KCTD16, MYH9, TEX30, SLC16A8, PCDHA4, GSE1, NFIX, TOX2, TSLIG1, PRTN3, RRAD, EXOC2, HDAC4, ZFP91, ITGB2, LEP, KIAA0513, AVEN, ZFAND2B, EFNB2, FKRP, IFT140, PRDM8, FITM1, YTHDF2, SLC22A12, ASB2, TESC, ZBTB37, EHD1, P2RX4, MRTFA, VPS9D1, USP20, FRMD4A, LRIT1, ARHGEF7, AFF4, SHANK3, PRSS38, EPC2, RAC1, CBY3, PCYT1A, RB1, BMPER, IRF2, GRB10, NOTCH1, CHRM5, CCDC102A, ZNF750, CFAP99, DHX8, EYA1, PGS1, NDUFA8, FOXK1, DNAJB6, HSPBP1, MTA1, TCF3, LITAF, ELAVL3, CASKIN1, NPAS3, CCDC42, FAM20C, SLC25A25, LYSMD4, KLHDC4, CLEC4E, HSPA12B, LRRN4CL, CHLSN, NRF1, RSBN1L, PHC2, PIK3R3, MAST3, POU2F2, CLMP, CELF2, CAPN15, PTPRN2, HAS3, GPR146, ACOT7, KIF21B, FBXW10, SYNJ2, JMY, JAK3, ITPR3, GFI1B, RNF166, CPLANE1, PIEZO2, SART1, PCDHA3, AK5, TGFB1, ARID5B, ATL3, MRM3, WNT7B, COL9A3, TFCP2L1, CLCN7, CSNK1G2, EEF2, ERICH1, GLT1D1, NUDT14, OSBPL2, CNPY1, SKI, NMRAL1, EIF3A, LRP8, UPK3A, KLF4, YDJC, LRMDA, TAF7L, ATP9B, MXD3, NFIC, MLC1, ZDHHC14, NDRG2, GALNS, EDEM1, PTBP1, NBPF19, ZGPAT, RNF216, GNA14, PAX7, CNNM4, GRIN2D, SBF1, NFATC1, TTYH3, NOB1, NPHP4, SH3PXD2A, GJA8

Column: CPH4-15-e70011-s001.xlsx-S9-KLF2
Genes (207): TMC8, ITPR3, SGSM3, AVEN, TRERF1, ZNF786, CLEC2D, FBXL16, SLAMF1, POLR1A, SKI, ST6GALNAC6, BCR, RPS2, CARD11, MDM4, STK17A, EYA3, RBM4, TMC6, NDUFA8, USP42, FAM78A, LCK, RNF126, RASA3, LDLRAP1, MAD1L1, PNPLA7, OSBPL7, LTBP3, TARP, SPG7, DOK7, PI4KA, PHB2, GGA1, RUNX3, S1PR1, SLC25A25, IL32, P4HB, CCDC57, KDM2B, GZMM, CD247, ANKRD11, LAT, MAP3K4, ETS1, MLLT1, HS6ST1, RBL1, EIF2AK4, ZNF696, TBC1D22A, CD81, CD3G, PLAC8, PTPRCAP, AP2A2, RGPD5, CRTC1, RPS6KB2, FYN, DPP9, CNST, CLPP, CERK, EPB41, HNRNPA3, LFNG, PASK, HAUS7, GPSM1, BCL2, LIMS2, RHOH, DAZAP1, PRKCA, RAPGEF1, AUTS2, SYNE1, CTBP1, BNIP3, CCDC137, GPR68, ATP8B2, ANKRD27, TMEM204, PRF1, ITGAL, LONP1, RPL13A, STK10, PRPF3, MED9, FBXL18, MGA, CIRBP, CD7, LAGE3, TMEM177, TNFRSF25, MBTPS1, NUP210, SETDB2, KRABD3, NDRG3, NBPF10, PVRIG, EHMT1, FBXO21, SIT1, MYO1C, ARHGEF3, STYX, EEIG1, CD2, EBF1, USP20, TBC1D10C, AMZ1, SARDH, SPON2, PTPRC, KCNAB2, RUNX1, ACSF3, FLT3LG, NOP14, SBK1, MRPS6, TTC16, RPTOR, SERINC5, CDH23, TMEM129, LAX1, STT3B, CLSTN1, TBCD, NARS2, IKZF1, NDRG2, LSM4, KLHDC4, APBA2, TRAF2, SETD1A, UBASH3A, BCLAF1, HRAS, SLC38A12, ZNF831, PLEKHF1, CCDC88C, TNFRSF14, CAPN10, HELB, ZAP70, YDJC, LPP, DNAJC17, BCL11B, ST6GAL1, TCF7, TMPO, FBLN5, DGKA, HECTD2, PITPNC1, PMEPA1, SPATA13, DNAH1, CD5, JAK3, KLHL25, SNAP47, RNF216, NFATC1, ZNF48, SMARCA4, TRAF1, ZBTB4, MED26, CLEC16A, SH2D1A, TBC1D9B, RHOF, TIMM13, LPAR5, PAOX, D2HGDH, CACNG6, IL2RB, OGFOD2, KLHL27, PUM2, ZGPAT, MTRR, MTA1, RNF157, ZFP36L1, EP400, AK2, CDK2AP2

Column: CPH4-15-e70011-s001.xlsx-S12-LRRC14
Genes (59): TMEM177, CIRBP, FBXL16, MAD1L1, CD7, ANKRD27, SIT1, LAGE3, PPP1R16A, CD6, AGAP3, CD247, CLEC2D, CCDC57, PRF1, PUS1, IL32, PNPLA7, PKD1, CD2, ZDHHC4, EOLA2, RNF4, PVRIG, MPRIP, SIGIRR, DGKQ, RUNX3, NDRG3, TBC1D10C, CLPP, BCL9L, PTP4A2, NDUFA10, GPR68, MTA2, BNIP3, POU2AF1, PTPRC, LRRC24, SPOCK2, ACSF3, SARDH, APBA2, CD3G, IL2RB, ZFP36L1, CDH23, ZAP70, TCF7, CCDC88C, DNMT1, RBL1, TRAF2, CLEC16A, ZDHHC14, EVL, FBLN5, DGKA

Column: CPH4-15-e70011-s001.xlsx-S15-SPG7
Genes (142): SLC25A33, DNAJC17, AP2A2, MAP3K4, CLSTN1, DPP9, PNPLA7, EIF3A, PLEKHG2, SEMA4C, IFT54, MYO1C, EHMT1, TSN, FBRSL1, ARHGEF3, MRPS6, AFF3, BBS4, KRABD3, USP36, SYNJ2, RPTOR, AVEN, LYSMD4, SIVA1, CIRBP, BCL2, SMG6, EDEM1, ZNF786, RNF157, ZNF48, TMC8, CD81, PEX14, RFT1, PITPNC1, SGSM3, MED26, RPLP0, D2HGDH, MTA1, PAOX, AFF4, EYA3, ZFP91, RUNX1, RNF126, CDH23, PARP11, PTPRC, SH3PXD2A, CCDC102A, NOB1, CERK, YTHDF2, EBF1, CTBP1, TBC1D9B, SMARCA4, MRPS25, FCGBP, APBA2, IPO7, RASA3, DAZAP1, STYX, P4HB, ANKS3, TCF3, BCR, SKI, SETD1A, AMZ1, TMC6, OSBPL7, NDRG2, GZMM, NFATC1, NDUFA10, SMARCC1, SLC38A12, TBC1D22A, RPS9, MAP3K14, KLRD1, TBCD, LAX1, FKRP, EEIG1, ANKRD11, KDM2B, SARDH, NISCH, IL32, FLYWCH1, USP20, MAD1L1, ZGPAT, GATAD2B, JAK3, CCDC88C, HTT, ITGAL, ANO8, HRAS, RNF216, FAABTP, CLMB, AK2, PLAC8, EEF2, LONP1, CARD11, ASB2, SBF1, SLC25A25, PVRIG, MLLT1, ACSF3, NDUFA8, ITPR3, ZDHHC14, KLHDC4, ZNF831, PPP1CA, RAPGEF1, LPP, ZBTB4, RBMX, KCNAB2, TNFRSF14, INTS9, CDK2AP2, YDJC, ITM2C, P2RX4, LYRM4, NOP14, CCDC57, SMAD7

Column: CPH4-15-e70011-s001.xlsx-S18-ZSWIM9
Genes (40): KIAA1671, TET3, CORO1B, ERICH1, MYH9, NBPF19, PRKCZ, PVRIG, ARID5B, SEPTIN9, ARHGAP45, PTPRC, MYO9B, SARDH, SH3RF3, CECR2, ACSF3, SHANK2, ZFR2, CCDC88C, NUP153, PTPRN2, C1QTNF8, PRKAR1B, IFT140, APBA2, SORCS2, DOK2, SAE1, ADSS1, AGPAT3, MAEA, CCDC57, CDH23, MAD1L1, NOTCH1, ZBTB46, PNPLA7, CIRBP, IL32

Column: CPH4-15-e70011-s001.xlsx-S21-KLF2
Genes (907): PCDHGB1, HDAC4, RXRA, LONP1, GALNT16, AXIN1, FBXO21, CAPN3, PLPPR3, VMP1, SLC6A6, ANGPTL6, N4BP3, KCNA1, TBC1D22A, CD5, MAP3K4, PGLYRP4, HDAC5, KRT28, SOX13, CGAS, TEX12, PTBP1, TACC2, SUN2, RTN4RL1, GPR17, CDH20, RERE, HCN2, RPS6KA2, MUC20, CDH4, MYT1, RALGDS, TBC1D9B, CASZ1, PANX2, CYRIB, TNRC18, SLC2A3, NACC2, GNA11, FOXO1, SEMA4D, TTC38, MED26, RAD51B, UBE4B, CDC42, RBM4, CORO1A, SEPTIN1, PIEZO2, KANK4, C5AR2, PNPLA2, RBM46, TAGAP, SMARCA4, SORCS1, SART1, PCDHGB6, EHMT1, AHRR, LFNG, SAPCD2, ARRDC2, ARHGEF7, CRYAB, CHRD, LPCAT1, PCDHGA6, KLHL27, STYX, ANKRD11, ZBTB7A, TSPAN18, GALNS, PLEC, TPO, ZNF696, BOD1L2, SHANK3, EIF2AK4, HIP1, ZNF786, COMMD1, LARGE1, CYTH4, MBP, MBTPS1, VASH2, NOP14, LRRC3, DYNC2I1, HAUS7, RPS6KB2, TPM4, MYOM1, EYA2, CTDP1, RBM15B, OPCML, ART5, RBM14-RBM4, MCF2L, BCL11B, NDE1, ARHGDIA, METRNL, MAN2B2, STK10, CHRM5, MAST3, TMPRSS3, SLC16A8, JAK3, BAHCC1, MCRIP1, PDE9A, PCDHGA11, SF3B1, PCDHGA2, PCDHGB2, C11orf52, MAGEB2, POLR1A, N4BP1, FAM184B, WNK1, TMEM82, UBAC2, SLC51A, ARHGEF1, SLC1A3, PI4KA, DPYD, PTPRS, COL23A1, CACNA2D4, RNF157, RRAD, STXBP2, FUT7, ACAA2, ZNF831, TTYH3, TMEM204, APLP2, STX2, TK1, SARAF, IFNL4, ZBTB38, LIME1, GZMM, TNFRSF8, INSYN1, LZTFL1, SERPINB8, MICAL3, ITPR3, NDRG1, FAM219A, EPCAM, ACTA1, CRYBG1, AVEN, PSTPIP2, DNM2, MPG, ST6GAL1, ZNF516, PTGES3, BRD9, TNFRSF25, CEBPE, PLIN3, GSE1, RAPGEF1, USP42, KCNQ1, PCBP3, NDRG2, CELF2, EEIG1, MRPS6, PHC2, RHOH, EPS15L1, SNAP47, NHEJ1, UBASH3A, EPS15, WDR1, EBF1, FXYD6-FXYD2, MEST, TMPO, TMEM129, IRF2BPL, MAPKAPK2, RHOF, PPP1R12B, ARMC9, ANKFY1, RUFY1, EFHD2, TRAPPC9, GPT2, GALNT9, GNG7, SLC38A12, RYR1, CLSTN1, CORO7-PAM16, HSPG2, PCDHGA10, PCDHGB5, FXYD2, ZSWIM4, NCOR2, GTF2IRD1, HNRNPC, DCAF8, WWC3, HIPK2, ATP2A3, EHBP1L1, SKI, OSBPL2, FRMD6, PTPRM, NDUFA8, NFATC1, TNFRSF1B, SNX14, C2CD2, CELSR1, YDJC, SBK1, CCDC42, DOCK1, HELB, PHB2, TIMM13, PDIA6, CLPTM1L, MYO1F, RGPD8, FASN, PLTP, CATSPERQ, POLR2E, GRAMD1B, CHST15, IL17RA, DUSP2, QSOX2, SLC38A10, ANKRD33B, ENTPD2, PCDHGA5, ATP4A, HPCAL1, COLGALT1, KBTBD11, PLCB1, ASAP3, BCLAF1, ZGPAT, RPS2, FRY, MYORG, EVPL, RPL26, GRK2, AP5B1, ZNF664-RFLNA, COL25A1, CDKL4, RNF126, CACNA1C, PRKG1, ADRA2A, PAOX, CATSPERD, MSI2, LHPP, HSBP1L1, CDC42BPB, NIBAN3, ETS1, UHRF1, PRKD2, CHTOP, BMPER, ELAVL3, PASK, COL6A1, IFI6, LCK, B4GALT7, VKORC1, CPLANE1, LPAR5, TEX30, CERK, FZR1, CSNK1D, DNAH2, CDC42SE1, GJA8, KCNQ2, PPP2R5C, NBPF20, MED9, PKP1, LMF1, CNST, CASP7, PIK3CD, INHBB, KLHL25, NARS2, MAP4K4, PKIG, FOXJ1, SHC2, DAZAP1, SPNS3, IL19, CAPN10, MMP21, AK2, AIRE, CBFA2T3, ANKH, B3GNT9, ALLC, WDFY1, MORF4L1, CAB39, SLAMF1, TGFB1, GAS7, ZFAND3, DOK7, INF2, ZNF578, ADGRA2, CROCC2, FAM20C, SLC35E2B, TESMIN, NUDT14, TOP1MT, PLEKHF1, LAT, FBXL18, SLC43A2, CHAD, TRPC3, DAPP1, CLDND2, INPP4A, PMEPA1, ABR, PRKCA, NAV1, OGFOD2, RAB2A, NBPF10, DDX39A, OAZ1, GNA14, DHX8, SH3TC1, MED12L, WDR20, FOXN3, ATP11A, LAMTOR4, PYM1, MGA, SPG7, BRD3, INPP5D, DACT3, GRIN1, MTA1, IQSEC1, SLC16A3, PIP5K1C, HECA, TSPAN16, TRAF1, SCARF1, NPAS3, NUP210, TYROBP, ELL, ATP2B2, EYA1, CYTIP, CD226, ACAP3, VWA1, CARS2, PRAM1, FCER1G, CUX1, PRPF3, ARHGAP26, C14orf180, EFNB2, OSBPL5, TSC2, PCDHGA8, PRDM16, FAM153A, TACC3, MELTF, EYA3, ADAP1, ICAM3, LDLRAP1, CLIP2, AACS, CDK5R1, APOBEC3D, GNG12, CRTC1, FAM53B, KIF26B, TIPIN, CD58, PTPRJ, DTX1, RNF213, COL5A1, RRP7A, CPNE7, EHD1, IGHMBP2, RGPD5, PLK3, MAFK, CAMK1D, NADK, WDR25, CDK2AP2, CTSD, CCND3, GNGT2, OSBPL7, ANKRD13B, C1QL4, DAP, TBCD, WDR37, SCRT1, RPS6KA4, GPR78, SYNE1, ECSCR, SETD1B, BIK, EPB41, DNAJC17, BIRC3, COTL1, ELFN1, SLF2, LOC102724652, CAPZA1, CIMIP7, EGR1, TMEM217, NUTM2G, SRC, PTPRCAP, TRIM59, DNAJB12, RIPOR3, PXDN, HNRNPLL, MIB2, C20orf96, RGS12, MYH10, RAB11FIP4, DLGAP2, SPRN, ABCA7, DGLUCY, TARP, RASA3, PREX1, RPS10-NUDT3, SOX30, VPS53, ACP5, CCDC137, CORO7, ICAM5, ARVCF, ARHGEF10, CBY3, DOK1, GALNT2, CRYL1, MYH11, ANO7, GAS6, GRK1, MDM4, GFOD1, COL17A1, DNAJB13, DPP9, P4HB, FBXL13, MTRR, SGSM3, ZBP1, BSN, NECTIN4, TK2, TMEM131L, IRAG2, MXD3, OXLD1, FER, DPP6, SMIM35, ANO2, SH2D1A, SERINC5, WDR62, FAM234A, PXN, CLEC4E, ACSF2, HRAS, WNT11, SETD1A, KLF8, FBXW10B, ADAMTS7, GLB1L2, SRMS, NKD1, ADCY3, CACNA1H, H6PD, SPTB, GJA3, CDK11B, TSHZ3, FBXW2, FAM78A, TOGARAM2, CALCOCO2, EHD2, PRTN3, LRIT1, CA5A, MTHFD1L, FNBP1, XPO6, PPM1M, ERGIC1, FEZ2, NDUFB7, ZBTB4, RNF216, MCM5, CCDC17, LIMS2, RADIL, ESPN, SBK2, NPM2, SLC25A25, SETDB2-PHF11, CPLX1, UBALD2, SRCAP, ARHGAP9, AP2A2, ZNF511, MTCL1, LAMA5, CPEB3, PCDHGB4, GPSM1, TMEM150B, ENOPH1, ARHGEF3, MMP17, KIAA2012, TNFAIP8, FYN, PTX4, TSNARE1, TNFSF14, HAL, WNT6, CDH24, SEMA6B, TNRC6B, LSM4, SIDT2, CTIF, GCSAML, FOXK2, RTP5, PAX7, VAV2, DCP2, TMPRSS9, TFDP1, STX1B, PCDHGA7, TSPAN4, CHST1, CUX2, RPL13A, CRTAM, C16orf54, PSTPIP1, BAIAP2L1, PTPRE, PALM, SNED1, IRAK1, EPHB2, TNFRSF10C, CCDC88B, APOA5, PDCD1, ZZZ3, ACP7, PCDHGA4, CUEDC1, TRPV6, CRAMP1, DHDH, MORN3, ZFHX3, NFIC, LPP, RBM19, JDP2, IDUA, HSF2BP, BIN2, LMNB1, ITGAX, MEGF6, SPOP, CDH22, GRB10, ASTN1, ST6GALNAC6, ICA1, CYP27C1, MORN1, SLC4A8, EP400, SPATA13, ASF1B, USP20, PTH2R, PCDHGA9, CDC25B, PLAC8, RDH5, LAX1, RUNX1, BCL2, SERPINF1, AUTS2, PIEZO1, FLT3LG, GHITM, ANO1, CACNG6, TUT4, COL18A1, SQOR, PSD4, KCNAB2, PPP1R16B, UBE2K, ADPRHL1, TRERF1, MLLT1, CHTF18, LRP6, CORO2B, SPON2, BAIAP2, IRF2, KLF6, BRD1, PCDHGA3, TSPEAR, ITGB1BP1, HJV, PISD, OR2C3, PFKFB3, FYB1, TAFA5, MTUS2, INPP5A, PPP1R2B, TNIP1, RNF138, PUM2, ANKRD13A, TMC8, PIK3R5, MRGPRE, CAMTA2, METTL9, C4orf50, OGFR, SLC34A3, KCTD17, HAS3, CTBP1, RPTOR, EPHB3, RAP1GAP2, SUSD6, NOVA2, LTBP3, IFITM10, GNA12, WNK2, NINJ2, ZNF787, ZHX2, SCRIB, ST8SIA2, MCM6, TFCP2L1, LIPC, KDM2B, TRAPPC2L, DOCK10, ELANE, TNFRSF14, A4GALT, SYK, HEG1, NSMF, KLHL33, LRMDA, MAN2A2, ZBTB37, MYO1C, NMRAL1, SLC6A18, IKZF1, P2RY12, ELFN2, SLC22A3, CYTH1, PIK3C3, ADAM8, BSG, PIP4K2A, AZU1, NTSR1, MSRA, STT3B, C3, SLC15A4, RFX2, SLIT1, SH3BP1, BTBD2, NOL4L, CRISPLD2, HNRNPUL1, ARC, EIF4E2, LDLRAD4, SCART1, XYLT1, SPNS2, KLF16, DUOX2, PCLAF, PCDHB13, ECE1, AK5, NTNG2, CARD11, AQP11, PFN3, CCNI2, LITAF, ST3GAL1, SP3, KCTD20, EEPD1, CEP63, TNNC2, AMZ1, RAD52, MGRN1, TAF4, ZNF341, MLC1, CIMAP1D, DOT1L, S1PR1, PLCD3, MRC2, TUBGCP2, CD81, HS6ST1, SETDB2, KDM4B, GET3, OSCP1, HECTD2, ZNF48, WDR47, C2CD2L, UBAP1, ZFPM1, EXOC2, ZSCAN5B, MAML1, HRH1, TESC, CRYAA, CCDC149, PHF21A, DNAH1, SEMA6C, TOX2, DOP1B, ATG4D, ZNF710, TMC6, FAM117B, CYFIP1, ATP8B2, CNN2, SLC23A2, MICALL2, ARNT2, KRABD3, BCR, SDK2, HNRNPA3, GGA1, SDK1, PCDHGB7, ZNF19, RTN4, CNIH3, PCDHGA1, TMEM72, FOXK1, IGSF6, ELK3, TTC16, KLHDC4, STK17A, GRAMD4, PICALM, GPRC5C, SH3BP4, TMEM144, PCDHGB3, FITM1, CSNK1G2, LCP2, DNAJC7, MZB1, MOB2, D2HGDH, UPK3A, ARID3A, ITGAL, PITPNC1, SLC47A1, FAM110B, MARCKS, NR1H3, SBNO2, SLC9A3, AMPD3, SMAP2, PEX11G, SLC2A5, CLEC9A

Column: CPH4-15-e70011-s001.xlsx-S24-ANTKMT
Genes (87): CES1, PANK4, ROR2, KRT83, RUNX3, CMTM6, C1QTNF9, RPH3AL, TLNRD1, TRAF2, ITGA2B, GPR68, CDK17, SLC1A7, EXD3, TMEM177, RIMBP2, LAMA3, UBR4, CD3G, CFAP46, HCAR1, ABHD17A, CD93, RAB11FIP1, PTPN6, RPS11, CLPP, ZNF589, ZC3HAV1, SIT1, TNFAIP2, KLF11, TBC1D10C, FTCD, ANKRD27, HMOX2, FBXL16, CLEC16A, AFG1L, HNRNPF, LRRC15, IL2RB, TCF7, TXNRD2, ATP6V0A1, CEACAM21, MAFF, ABTB2, ENTR1, DGKA, SLC67A1, ATF5, H3-7, C17orf107, ZBTB7B, RETREG1, RBL1, CLEC2D, FRMD4B, MOB3A, ADGRD1, CD247, UBE2D2, AGO2, NDRG3, ARHGAP39, LAGE3, ITPKB, STK17B, CD7, GRAP2, STK24, PTPRN, FBLN5, ZAP70, BNIP3, FAM171A2, KLF13, CD2, RIN3, ABI3, CHRNE, PRF1, TNNI3, LSP1, ZFP36L1
